Paper: PMC12844366
Gene lists read by software from the paper's tables and supplementary files (Rummagene). Names were converted to human gene symbols, whatever the organism studied; row order is not kept.

Column: neurolint-18-00004.nxml-Table_1-Gene_Name
Genes (8): CMPK2 JAM2 MYORG NAA60 PDGFB PDGFRB SLC20A2 XPR1
